Paper: PMC12528081
Gene lists read by software from the paper's tables and supplementary files (Rummagene). Names were converted to human gene symbols, whatever the organism studied; row order is not kept.

Column: Image_1.pdf-0-Unnamed_0
Genes (6): KRT1, KRT10, KRT3, KRT4, KRT7, KRT9
